Paper: PMC10203430
Source: Rummagene, which extracts columns of genes from supplementary tables. Genes are given as human symbols even where the study used another organism, and not in the table's order.

Column: fgene-14-1112153.nxml--Gene
Caption: 10 missense variants, and three nonsense variants. 12 fetuses (38.71%) inherited the relevant variants (**Table 3**)  The summary of clinical phenotype and diagnostic variants detected by ES in microcephaly casesKNL1ANKRD11HDAC8MYO18BheterozygousTUBGCP6HeterozygousOSGEPSLC26A4SKIV2LCOL1A2EBPDOCK6ZEB2TRIONIPBLFANCIPDHA1CLCN513q14.2-q32.1UBE3ACASKPHC1TUBB2A7q11.23WDR62PEX1LAGE317p13.3PPFIBP1
Genes (24): ANKRD11 CASK CLCN5 COL1A2 DOCK6 EBP FANCI HDAC8 LAGE3 MYO18B NIPBL OSGEP PDHA1 PEX1 PHC1 PPFIBP1 SKIC2 SLC26A4 TRIO TUBB2A TUBGCP6 UBE3A WDR62 ZEB2
